Paper: PMC11756891
Gene lists read by software from the paper's tables and supplementary files (Rummagene). Names were converted to human gene symbols, whatever the organism studied; row order is not kept.

Column: v1.xml-Table_4-Ridge
Genes (9): ADAMTS13, CFAP97D1, GRM6, MID1IP1, OSBPL3, RXFP3, TTC7B, WDFY4, ZNF646
